Source: Rummagene, which extracts columns of genes from supplementary tables. Genes are given as human symbols even where the study used another organism, and not in the table's order.

Genes (13): PDGFRA, FGFRL1, ERG, SPHK1, HGF, RASA1, MACC1, BCL9, VEGFA, MMP2, SGK3, PDGFC, EGFL7
Column: main.nxml--Target
Caption: **Table 3**  Angiogenesis-associated miRNAs in hepatocellular carcinomaBCL9VE-cadherin, snail, MMP2VEGFA, VEGFR2, VEGFR1, HGF, MMP2HOXD3, VEGFRSGK3VEGFA, AEG-1TGF-βEGFL7MACC1, VEGF, β-cateninVEGFFGFRL1RASA1Spred1HGFLRP6, PIK3R2VEGF, VAV2, CDC42MACC1VEGFAPDGFRASPHK1VEGF, Ang-1, MMP-2PDGFCFGF2, VEGFAMMP-2ERG

Paper: PMC8141508
